Source: Rummagene, which extracts columns of genes from supplementary tables. Genes are given as human symbols even where the study used another organism, and not in the table's order.

Genes (13): ARF1, CYBA, DVL2, DYRK2, EP300, ESPL1, GSPT1, NUP62, PARD3, RAP1A, REPS1, RTEL1, UHRF1
Column: pgpm-14-1291.nxml--Target_Gene
Caption: EGFR-TKIs (Table 2), 19 SNPs with OS (Table 3), and 13 SNPs with PFS (**Table 4**)  Summary of 13 SNPs and Progression-Free SurvivalRecessiveNUP62DVL2ARF1UHRF1PARD3RTEL1ESPL1GSPT1REPS1CYBADYRK2EP300RAP1A

Paper: PMC8493114
